Paper: PMC8155587
Source: Rummagene, which extracts columns of genes from supplementary tables. Genes are given as human symbols even where the study used another organism, and not in the table's order.

Column: fped-09-633385.nxml--Gene
Caption: A total of 8**3**  Summary of genetic dataARSAPSAPEIF2B4EIF2B2EIF2B3PEX1HSD17B4PEX13PEX16PEX6RNASEH2BRNASEH2ARNASEH2CIFIH1SAMHD1TREX1GALCGJC2MLC1HEPACAMASPAABCD1GFAPPLP1SLC17A5GJA1
Genes (26): PEX1, PEX16, HSD17B4, GFAP, RNASEH2B, GALC, IFIH1, ARSA, GJA1, MLC1, EIF2B4, ASPA, PEX13, ABCD1, TREX1, SLC17A5, RNASEH2C, SAMHD1, HEPACAM, EIF2B2, PLP1, EIF2B3, PSAP, RNASEH2A, GJC2, PEX6
